Source: Rummagene, which extracts columns of genes from supplementary tables. Genes are given as human symbols even where the study used another organism, and not in the table's order.

Genes (23): ACTB, ALDH1A1, ALDH1A2, ALDH1A3, CRABP1, CRABP2, CYP1A1, CYP26A1, CYP26B1, CYP26C1, CYP2C19, CYP2C8, CYP2C9, GAPDH, GUSB, LRAT, RARA, RARB, RARG, RBP1, RDH10, RXRG, STRA6
Column: 41398_2023_2362_MOESM1_ESM.docx-1-18S
Caption: Retinoid analysis was performed on a reverse-phase Agilent **1**  Supplement

Genes (17): ALDH1A1, ALDH1A2, ALDH1A3, CRABP1, CRABP2, CYP1A1, CYP26A1, CYP26B1, CYP26C1, CYP2C19, CYP2C8, CYP2C9, LRAT, RBP1, RDH10, RDH5, STRA6
Column: 41398_2023_2362_MOESM1_ESM.docx-2-Unnamed_0
Caption: Retinoid analysis was performed on a reverse-phase Agilent **1**  Supplement

Paper: PMC9947135
